Gene lists read by software from the paper's tables and supplementary files (Rummagene). Names were converted to human gene symbols, whatever the organism studied; row order is not kept.

Genes (1580): A1BG AACS AADAT ABCA6 ABCA7 ABHD14B ABI3BP ABL1 ABRAXAS1 ABTB1 ACAD8 ACAN ACAT2 ACBD4 ACBD6 ACE ACKR3 ACKR4 ACLY ACP2 ACP5 ACSM5 ACTA2 ACTG2 ACTR8 ADAM19 ADAM33 ADAMTS2 ADAMTS5 ADAP1 ADCK1 ADCY1 ADD3 ADGRA2 ADGRE2 ADH1C ADRB2 AEBP1 AFAP1 AGPAT5 AHNAK2 AIF1L AKAP12 AKNA AKR1A1 AKR1C1 AKR1C2 AKR7A2 AKT3 ALCAM ALDH16A1 ALDH1L2 ALKBH8 ALOX15B ALOX5 ALPL AMIGO2 AMPD2 ANAPC2 ANG ANGPT1 ANGPTL2 ANGPTL5 ANKAR ANKDD1A ANKMY1 ANKRD13A ANKRD13B ANKRD13D ANKRD44 ANTXR1 ANXA4 AOC3 AOX1 AP1B1 AP2A2 AP2S1 AP3S1 APAF1 APBB1IP APH1B APMAP APOBEC3C APOC1 APOL2 APRT ARAP1 ARB2A ARF3 ARHGAP11A ARHGAP25 ARHGAP4 ARHGAP45 ARHGEF10 ARID3B ARL4C ARL6 ARMC2 ARMC6 ARMCX4 ARMCX5-GPRASP2 ARRB2 ASAP3 ASB9 ASTE1 ATF6 ATG12 ATG16L2 ATG4C ATG7 ATP10A ATP23 ATP2A3 ATP7A ATP8B1 ATP8B2 ATP8B4 AXL B3GNT9 B4GALT2 BACH2 BAD BANK1 BASP1 BATF BBLN BBS4 BBS9 BCAS4 BCL2 BCL2L11 BCL2L12 BET1L BGN BICC1 BIN1 BLOC1S3 BLTP2 BMAL2 BMP6 BMPER BMX BOC BPNT1 BRMS1L BTBD9 BTK C10orf143 C12orf60 C12orf75 C14orf132 C16orf54 C16orf86 C18orf54 C1GALT1C1 C1RL C1orf162 C2 C3AR1 C3orf70 C4BPB C5AR1 C5AR2 C6orf120 C6orf47 CA5B CACNA2D4 CACNB3 CAD CADM3 CADM4 CALHM2 CALML4 CAMK1 CAMK1D CAMK2G CAPG CAPN15 CAPN5 CAPS CARD8 CARM1 CASP3 CASP6 CASP8 CASS4 CASTOR1 CAVIN3 CBLN1 CBX6 CC2D2A CCDC102A CCDC106 CCDC170 CCDC3 CCDC57 CCDC71 CCDC80 CCDC88B CCHCR1 CCL13 CCL18 CCL19 CCL23 CCL5 CCL8 CCN2 CCN3 CCN5 CCNG2 CCNK CCNYL1 CCT6B CD200R1 CD248 CD28 CD300LF CD302 CD3E CD4 CD40 CD44 CD53 CD7 CD86 CDC16 CDC25B CDC6 CDCA4 CDH11 CDH6 CDK14 CDK19 CDK20 CDK3 CDK4 CDKN2C CDKN3 CDO1 CDON CDRT4 CEACAM19 CEBPA CENPO CENPW CENPX CEP164 CEP19 CEP250 CEP41 CEP57L1 CERCAM CERS2 CFAP36 CFAP410 CFB CFH CFP CGNL1 CHAF1A CHD3 CHFR CHI3L1 CHI3L2 CHID1 CHM CHMP4C CHRAC1 CHRD CHRDL1 CHST13 CHST14 CIDEB CKAP2 CKLF CKS2 CLCN2 CLDN15 CLEC10A CLEC11A CLEC4A CLEC4E CLEC4G CLIC3 CLIP3 CLN3 CLPTM1L CLSTN3 CLU CMKLR1 CMTM2 CMTM5 CMTR2 CNBD2 CNNM2 CNP CNPY2 CNTLN CNTN4 COL12A1 COL14A1 COL18A1 COL1A1 COL28A1 COL3A1 COL4A4 COL5A1 COL5A2 COL8A2 COLEC12 COLGALT1 COLGALT2 COMMD5 COMMD9 COMP COPE CORO1C CORO2B CORO7 COTL1 CP CPNE1 CR1 CREB3 CREBL2 CRISPLD1 CRLF1 CRTAP CRYBG1 CSF1R CSRP1 CSTA CSTF2 CTBS CTHRC1 CTPS1 CTSK CTTNBP2 CUBN CUEDC2 CUL4B CUL9 CXCL14 CXCL16 CXCL9 CYB561A3 CYB5R2 CYB5R4 CYBRD1 CYFIP2 CYP19A1 CYP26B1 CYP27A1 CYP4F3 CYP7B1 CYRIA DACT3 DBP DCXR DDAH2 DDX19A DDX47 DDX50 DENND6B DERL2 DGAT2 DGCR8 DGKA DHCR7 DHRS3 DHRS9 DISC1 DKK2 DLG4 DNALI1 DNPH1 DOCK10 DOCK11 DOCK2 DOCK4 DOCK8 DOHH DOK2 DOK3 DOK4 DOP1B DPP3 DPP4 DPT DPY19L3 DPYSL3 DTD1 DTD2 DTNB DTYMK DUS4L DUSP1 DUSP18 DUSP22 DVL2 DYNC2H1 E4F1 EBF3 EBP EBPL ECD ECM1 ECRG4 EDEM3 EEF1AKMT1 EEF2KMT EFCC1 EFEMP1 EFHC1 EFNA3 EFS EGFL8 EGFR EGR1 EIF5AL1 ELN ELOVL6 EMB EMILIN1 EMILIN2 EML3 EMP3 ENDOV ENO1 ENTPD1 ENTPD7 ENTREP3 EPB41L3 EPHB2 EPHB6 EPS8L2 ERCC8 ERGIC1 ERGIC3 ERLIN2 ERRFI1 ETNK2 ETV2 ETV5 EVI2A EXD2 F10 F2RL1 FADS2 FAIM2 FAM107B FAM110A FAM117B FAM124B FAM149A FAM161B FAM20A FAP FASN FAXDC2 FBLN1 FBLN2 FBN1 FBP1 FBXL4 FBXO21 FCGR2A FCGR2B FCMR FCN1 FDXACB1 FDXR FEZ1 FGD1 FGD3 FGF13 FGF7 FGFBP2 FHIP1B FHL5 FIBIN FKBP10 FKBP11 FLNA FMNL1 FMOD FNDC10 FNDC4 FOSB FOXC1 FOXC2 FOXRED1 FREM1 FRK FRMD6 FRZB FUZ FXYD5 G6PD GAA GAL3ST4 GALC GALNS GALNT10 GALNT14 GALNT2 GALNT6 GARIN2 GAS1 GAS2L3 GAS7 GASK1A GBA1 GBGT1 GCHFR GDF15 GFPT2 GFRA1 GFRA2 GFUS GGA2 GGACT GGCX GIN1 GJA5 GK5 GLB1 GLDN GLI2 GLI3 GLIPR1 GLIPR2 GLMP GLT8D2 GMDS GMFG GMIP GMPPA GNAL GNB1L GNG12 GNG2 GOLM1 GORASP1 GPAM GPATCH11 GPBAR1 GPC3 GPC6 GPD1 GPR161 GPR180 GPR183 GPR34 GPR65 GPSM2 GPX8 GRAP2 GREM1 GRIN2C GRK2 GRK3 GSDME GSKIP GSPT2 GSTA4 GSTM5 GSTT2B GTPBP6 GXYLT1 H2AC20 H2AX H4C11 HAPLN1 HAPLN3 HARS1 HAS2 HAUS4 HAUS5 HAUS7 HBG2 HDAC3 HDDC2 HEATR6 HES6 HEYL HHAT HK3 HLA-DMB HLA-DQA1 HLA-DQA2 HLCS HLTF HM13 HMCN1 HMGCL HMGN1 HMGN4 HNMT HNRNPUL2 HOXB6 HPD HPS1 HPS4 HRH1 HS3ST2 HSD17B11 HSD17B14 HSPA12A HSPA6 HTR2B HTRA1 IBA57 ID4 IDH1 IDNK IDO1 IFNAR2 IFT46 IFT54 IFT81 IGF1 IGF2 IGFBP6 IGFLR1 IGIP IGSF10 IKZF1 IL10 IL10RA IL13RA1 IL16 IL17D IL18 IL2RB IL33 IL7R IMPACT IMPDH1 IMPDH2 INHBA INPP5B INPP5D INTS5 IQGAP1 IQGAP2 IRAG1 IRAG2 IRAK1 IRF5 IRF8 ISLR ISM1 ITGA3 ITGA8 ITGAX ITGB4 ITGB8 ITGBL1 ITIH3 ITIH4 ITIH5 ITPA JAG1 JMJD8 JOSD2 JPT1 KATNB1 KAZN KCNA2 KCNA5 KCNAB1 KCND1 KCNE3 KCNIP3 KCNK3 KCNMA1 KCNMB1 KCNMB4 KCNT2 KCTD21 KDELR2 KIAA0930 KIAA1614 KIAA1755 KICS2 KIF3B KIF7 KIRREL1 KLC4 KLHDC4 KLHL22 KLRB1 KLRK1 KRABD4 KXD1 KYAT3 KYNU L1CAM LAIR1 LARP6 LASP1 LBP LCAT LCN1 LDLRAP1 LDOC1 LEPR LETMD1 LGALS9 LGI2 LGI4 LGR6 LILRA5 LILRB4 LILRB5 LIMD2 LINGO1 LIPG LLGL1 LLGL2 LMAN2 LMO3 LMOD1 LOX LPAR1 LPIN2 LRFN4 LRRC10B LRRC37A2 LRRC37A3 LRRC4B LRRC69 LRRN2 LRRN4CL LSAMP LSP1 LST1 LTBP2 LUM LURAP1L LXN LYRM4 LYRM9 LYSET LYST LZTFL1 MACROH2A2 MAD1L1 MAD2L1 MAF MAGED2 MAML1 MAMSTR MAN2B2 MAP3K7CL MAP7D3 MAPK14 MARCO MARK1 MARVELD1 MC1R MCAM MCM6 MCM7 MCOLN1 MCUB MDC1 MDK MDM2 MEDAG MEGF6 MFAP2 MFAP4 MFAP5 MGST1 MIA MICAL1 MICALL2 MILR1 MIS18BP1 MKI67 MKS1 MMAA MME MMP14 MMP16 MMP28 MMS22L MNS1 MOB3A MORC2 MPEG1 MPG MPZL1 MRC2 MRE11 MRGPRF MRI1 MRO MRTFA MS4A4A MS4A7 MSANTD3 MSR1 MT1F MT1G MTHFD1 MTHFD1L MTHFSD MTMR2 MUS81 MUSTN1 MXD3 MXRA8 MYH10 MYH11 MYH3 MYLK MYO1D MYO1E MYO7A MYO9B MYOC MYOF NAGK NAGLU NAGPA NAP1L3 NAV3 NBPF1 NBPF11 NBPF19 NCAM2 NCAPD2 NCF4 NCKAP1L NCKIPSD NCOA7 NCS1 NDOR1 NDST1 NEB NEK3 NET1 NFAM1 NFATC4 NFE2L2 NFIX NIBAN2 NICOL1 NIPAL2 NKD2 NKX3-1 NLE1 NLRC4 NLRP3 NME1 NNMT NOP2 NOTCH2 NOX4 NPFF NPIPA1 NPIPB2 NPM3 NPNT NPPA NPPB NPR3 NPTXR NPY1R NR2F1 NRAS NRBP1 NRGN NRIP2 NRXN2 NRXN3 NSMCE2 NT5E NTAN1 NTM NTN4 NTRK1 NTRK2 NTRK3 NUDT2 NUMBL NUPR1 NVL NXPH3 NXT2 OAF OCEL1 OCLN ODAD3 OGFOD2 OGN OLFML1 OLFML2A OLFML2B OLFML3 OPN3 OR51E1 ORAI3 ORC5 OSR2 OTOA OTULINL OXNAD1 P2RY11 P3H1 P3H2 P3H3 PABIR3 PABPC1L PABPC3 PACC1 PAF1 PAFAH1B3 PAK1 PAMR1 PAOX PAPLN PAPPA PARD6B PARP10 PARP11 PARP6 PARVG PC PCDH18 PCDHB14 PCDHB4 PCED1A PCGF6 PCIF1 PCOLCE PCOLCE2 PCSK1 PCSK5 PCSK6 PDCD2L PDCD4 PDE5A PDGFA PDGFC PDGFD PDGFRA PDIA4 PDIA5 PDLIM4 PDLIM7 PDP2 PDPN PECR PEPD PEX10 PEX16 PFAS PFKFB4 PFKL PGBD1 PGF PGM2 PGM2L1 PGM3 PHF19 PHGDH PHLDA2 PHOSPHO2 PHYKPL PI16 PID1 PIGW PIH1D1 PIK3C2B PIK3IP1 PIK3R5 PILRA PIM2 PIP4K2A PLA2G2A PLAAT1 PLCB1 PLCD3 PLEKHA4 PLP2 PLPP2 PLPP5 PLPP6 PLPPR4 PLS3 PLXNA4 PLXND1 PMM2 PMS2 PNMA1 PNMA8A PNMA8B PNPLA6 PODN PODNL1 PODXL2 POGLUT2 POLD4 POLH POLR2G POLR3H POMZP3 PON3 POP4 POSTN POU2F2 PPBP PPIB PPL PPM1F PPP1CA PPP1R14A PPP1R14B PPP1R18 PPP2R5B PPP2R5D PPT1 PQBP1 PRC1 PRCD PRDM8 PRELID1 PRELP PRG4 PRICKLE2 PRKCA PRMT7 PROK1 PRPF19 PRR14L PRR16 PRR5L PRR7 PRRX2 PRSS36 PRUNE2 PSD4 PSEN1 PSORS1C1 PSRC1 PSTPIP2 PTGER4 PTGFR PTGIR PTGIS PTGS1 PTGS2 PTK2B PTK7 PTN PTPN13 PTPN18 PTPN2 PTPN6 PTPRD PTPRF PTPRO PTTG1 PXDC1 PYCARD PYCR3 PYGO2 QTRT1 RAB11FIP5 RAB13 RAB24 RAB27A RAB31 RAB34 RAB3D RAB42 RAB5C RAB7B RAB8B RABL2B RACGAP1 RAD51C RANBP3 RAP2C RARG RARRES1 RARRES2 RASGEF1B RASSF4 RASSF5 RBBP5 RBBP8 RBBP9 RBCK1 RBFA RBM34 RBM42 RBM4B RBP4 RCN3 RDH5 RECK REEP4 RERG RERGL RETSAT RFC4 RFTN2 RFX7 RGL1 RGS1 RGS10 RGS14 RGS19 RGS2 RHBDD2 RHBDD3 RHBDF1 RHOG RHPN2 RIN1 RIN3 RIPK3 RNASE3 RNASE6 RNASEH2C RNASEL RNASET2 RNF112 RNF185 RNF19B RNF215 RNF26 ROM1 RP2 RPE RPP25 RPUSD4 RSRC1 RTP4 RUNX1 RUNX3 RWDD2B RXRG S100B S1PR2 SAA1 SAC3D1 SAMD10 SAMD11 SAMHD1 SAMSN1 SAP30 SARS2 SBSPON SCARA3 SCARA5 SCARF2 SCD SCD5 SCG2 SCIMP SCN3B SCRN1 SDHAF1 SDSL SEC24A SELENOM SEMA3B SEMA4F SEPTIN1 SEPTIN8 SERPINA5 SERPINB8 SERPINE1 SERPINE2 SERPINF2 SERPINH1 SESN3 SETD1B SETD9 SFI1 SFR1 SFRP4 SFRP5 SFT2D2 SFXN3 SGCE SGSH SGSM3 SH2D2A SH2D4A SH3BGRL3 SH3BP5 SH3PXD2B SHC1 SHF SHMT1 SHOX2 SHPK SHROOM1 SHROOM2 SIGLEC1 SIGLEC14 SIRT7 SLC10A3 SLC12A9 SLC15A3 SLC15A4 SLC16A10 SLC16A4 SLC16A9 SLC19A3 SLC22A3 SLC23A2 SLC25A35 SLC25A43 SLC27A3 SLC29A3 SLC2A10 SLC2A9 SLC30A6 SLC31A2 SLC35B3 SLC36A1 SLC37A3 SLC38A5 SLC39A4 SLC39A6 SLC39A8 SLC40A1 SLC41A2 SLC45A1 SLC46A1 SLC49A3 SLC4A11 SLC66A3 SLC67A2 SLC75A1 SLC7A7 SLC7A8 SLC9A9 SLIT2 SLIT3 SLITRK4 SLN SLPI SMAP2 SMG6 SMIM14 SMO SMOC2 SNED1 SNRNP200 SNRPA SNX19 SNX2 SNX30 SNX33 SNX7 SNX9 SOD3 SORBS3 SORCS2 SOX4 SP4 SPA17 SPAG5 SPATA18 SPATA2L SPESP1 SPHK2 SPIN1 SPN SPNS1 SPON1 SPON2 SPOP SPRY2 SPTLC3 SPTSSA SRD5A1 SREBF1 SRGAP1 SRGAP2C SRR SRRM3 SRSF9 ST14 ST3GAL4 ST8SIA4 STAC3 STAT4 STAT5A STAT6 STEAP1 STEAP3 STIM1 STIMATE STK10 STK26 STK32C STK36 STK38 STON2 STS SULF1 SULT1B1 SUMF2 SUPT3H SUSD1 SUSD2 SUSD5 SUV39H1 SVEP1 SYK SYN2 SYTL2 SYTL4 TACSTD2 TAGLN TANGO6 TAPBPL TATDN2 TBC1D12 TBC1D16 TBC1D2B TBC1D8 TBL1X TBL2 TBX15 TBX18 TBXAS1 TCEAL3 TCF21 TCN2 TCTN2 TDRKH TECR TENT4A TEP1 TFCP2 TFEC TGDS TGFB1 TGFB1I1 THBS2 THBS3 THOC2 THSD7A THY1 TIRAP TKT TLK1 TMC8 TMCO6 TMED3 TMEM100 TMEM107 TMEM119 TMEM141 TMEM14A TMEM17 TMEM176A TMEM179B TMEM198 TMEM219 TMEM231 TMEM236 TMEM243 TMEM254 TMEM265 TMEM268 TMEM35B TMEM37 TMEM39B TMEM45A TMEM51 TMEM54 TMEM59L TMEM60 TMEM80 TMEM94 TMT1A TMTC2 TMUB2 TNC TNFAIP6 TNFRSF14 TNFSF12 TNFSF13 TNKS TOP2A TOR1AIP1 TP53 TP53I11 TPD52L2 TPGS1 TRAF5 TRAF7 TRAM2 TRANK1 TRAPPC10 TRAPPC14 TRAPPC2L TREM2 TRIAP1 TRIM14 TRIM38 TRIM4 TRIM41 TRIM6 TRIM66 TRIM9 TRMO TRMT10B TRMT44 TRPC6 TRPM2 TRPS1 TSC22D3 TSEN54 TSKU TSLIG3C TSNARE1 TSPAN2 TSPAN4 TTC38 TTC39B TTC39C TTL TTLL12 TTLL3 TTLL5 TTYH3 TUBB3 TUBGCP4 TWIST1 TWIST2 TWSG1 TXNDC12 TXNDC5 TXNRD3 TYMS TYRO3 TYROBP UBA7 UBE2E3 UBR7 UBXN6 UCP2 UFSP1 UGDH ULK4 UNC119 UNC13D UNC5B UNC93B1 UNG USP21 USP27X UST VAMP7 VAMP8 VASH1 VASN VAV1 VAV3 VCAN VDR VGLL3 VIPR2 VKORC1 VMA21 VMA22 VMO1 VPS16 VPS26B VPS33A VPS33B VPS41 VWA5A WASF3 WASHC2C WASHC3 WDFY4 WDR17 WDR19 WDR4 WDR46 WDR54 WDR81 WFDC1 WIPF1 WNT5A WSCD1 XPNPEP2 XXYLT1 XYLB XYLT1 YIF1B ZBTB22 ZBTB24 ZBTB33 ZBTB6 ZBTB7C ZC3H14 ZC3H4 ZC4H2 ZCCHC17 ZCCHC3 ZDHHC12 ZDHHC4 ZDHHC7 ZFAT ZFHX4 ZFP28 ZFP90 ZFPM1 ZGPAT ZHX3 ZKSCAN7 ZMAT2 ZNF101 ZNF138 ZNF185 ZNF248 ZNF267 ZNF304 ZNF322 ZNF329 ZNF341 ZNF350 ZNF408 ZNF423 ZNF428 ZNF438 ZNF439 ZNF443 ZNF446 ZNF467 ZNF468 ZNF473 ZNF486 ZNF516 ZNF552 ZNF575 ZNF577 ZNF581 ZNF586 ZNF587 ZNF596 ZNF600 ZNF624 ZNF627 ZNF670 ZNF671 ZNF681 ZNF70 ZNF710 ZNF764 ZNF77 ZNF780A ZNF782 ZNF786 ZNF787 ZNF793 ZNF835 ZNF865 ZNF883 ZNF891 ZNG1E ZNHIT2 ZSCAN21 ZSCAN29 ZW10
Column: 41467_2025_62593_MOESM4_ESM.xlsx-DEGs_in_fibrosis_region-RZ2_fib

Genes (2116): A1BG AASDH ABCA1 ABCC2 ABCC4 ABCG2 ABHD14B ABHD3 ABI3BP ACAN ACAP1 ACKR4 ACP5 ACRBP ACSF2 ACSM3 ACTG1 ACTR3B ACVR2A ADA ADA2 ADAD2 ADAM12 ADAM17 ADAM22 ADAM32 ADAM33 ADAMDEC1 ADAMTS10 ADAMTS13 ADAMTS14 ADAMTS16 ADAMTS2 ADAMTS6 ADAMTSL1 ADAMTSL2 ADAP1 ADCY1 ADCY7 ADD2 ADGRG6 ADM5 ADPGK ADPRM AEBP1 AFAP1 AGER AGMAT AGMO AGPAT4 AHCYL2 AIFM3 AK5 AK8 AKAP3 AKNA AKR7A3 ALAS2 ALDH18A1 ALDH1A3 ALDH1L2 ALDH3B1 ALKAL2 ALOX15B ALPK1 AMDHD2 AMIGO3 AMOTL2 AMPH ANGPT1 ANKAR ANKDD1A ANKEF1 ANKMY1 ANKRD13B ANKRD16 ANKRD24 ANKRD6 ANKRD65 ANPEP ANTXR1 AOAH AOC3 AOX1 AP1G2 APBA1 APBA2 APBB1IP APCDD1L APOBEC3D APOBEC3F APOBEC3H APOC1 APOC2 APOE APOL2 APOL4 AQP5 ARAP2 ARHGAP11A ARHGAP19 ARHGAP20 ARHGAP22 ARHGAP28 ARHGAP30 ARHGAP45 ARHGEF18 ARHGEF19 ARHGEF4 ARHGEF5 ARL4C ARL9 ARMC12 ARMC9 ARMH4 ARPC1B ARRDC2 ARRDC3 ARSA ARSG ARSI ARSJ ASAP3 ASB12 ASCL2 ASGR1 ASGR2 ASMTL ASPHD1 ASPHD2 ASPN ASTN2 ATAT1 ATF5 ATG4C ATP10A ATP11C ATP8B2 ATP8B3 ATP8B4 ATXN7L2 AUTS2 AVIL AVPI1 AZIN2 B3GAT3 B4GALNT4 B4GALT4 B9D2 BACE2 BASP1 BAX BBC3 BCAT1 BCHE BCL11B BCL2L11 BCL3 BCL6B BDKRB2 BEND6 BET1L BFSP1 BGN BHLHE22 BICC1 BIK BIN2 BLMH BMAL1 BMF BMP1 BMP2 BMPER BNC2 BNIP3L BOK BORA BPIFB4 BRCA2 BRD1 BRICD5 BRIP1 BRME1 BTG3 BTK BTN2A2 BTN3A1 BTN3A3 C10orf143 C14orf132 C14orf93 C16orf46 C16orf54 C19orf73 C1QA C1QB C1QC C1QTNF3 C1QTNF6 C1R C1RL C1S C1orf162 C1orf216 C2 C2CD4B C2orf66 C2orf81 C3 C3AR1 C5AR1 C5orf58 C6orf132 C7 C8orf58 CA12 CA5B CABLES1 CABYR CACHD1 CACNA1A CADPS2 CALHM2 CALHM6 CALML4 CAMK4 CAPN12 CAPN3 CAPN5 CAPS CARD11 CARHSP1 CARMIL2 CASK CASP1 CASP10 CASP4 CASP7 CBARP CBLN3 CC2D2A CCBE1 CCDC102A CCDC102B CCDC144A CCDC146 CCDC149 CCDC152 CCDC170 CCDC180 CCDC188 CCDC191 CCDC24 CCDC40 CCDC57 CCDC71 CCDC74B CCDC80 CCDC88C CCL13 CCL14 CCL18 CCL23 CCL4 CCL4L2 CCL5 CCN1 CCN2 CCN4 CCN5 CCNA2 CCNC CCNG2 CCR1 CCR7 CCT6B CD14 CD163 CD180 CD2 CD200 CD244 CD248 CD27 CD28 CD300A CD300C CD300LF CD37 CD38 CD3D CD3E CD3G CD4 CD40LG CD44 CD48 CD5 CD52 CD6 CD68 CD69 CD7 CD72 CD79A CD84 CD86 CD8A CD8B CD96 CDAN1 CDC25A CDC25B CDC42EP1 CDC42EP5 CDCA4 CDCP1 CDH11 CDHR1 CDK15 CDK20 CDKL1 CDKN1C CDKN2A CDKN3 CDNF CDO1 CDON CDPF1 CDRT4 CEACAM21 CEACAM8 CEBPA CELF6 CEMIP CENPA CENPE CEP112 CEP120 CERCAM CERS1 CFAP119 CFAP45 CFAP69 CFAP70 CFB CFH CFI CFP CGAS CGREF1 CHAC1 CHAF1B CHD1L CHD3 CHEK2 CHGA CHID1 CHL1 CHRDL1 CHST1 CHST11 CHST15 CHSY1 CHSY3 CIITA CILP2 CIMAP1C CIT CKAP2L CLC CLCN2 CLCNKB CLDN15 CLDN23 CLDN7 CLEC10A CLEC11A CLEC12A CLEC1A CLEC2D CLEC4A CLHC1 CLIC3 CLIP2 CLIP3 CLK2 CLK4 CLMB CLMP CLSTN2 CLSTN3 CMKLR1 CMTM3 CMTM7 CNIH3 CNN2 CNOT12 CNRIP1 CNTLN CNTRL CNTROB COL10A1 COL11A1 COL12A1 COL14A1 COL16A1 COL1A1 COL1A2 COL21A1 COL24A1 COL25A1 COL27A1 COL28A1 COL3A1 COL4A3 COL4A4 COL5A1 COL5A2 COL6A1 COL6A2 COL6A3 COL7A1 COL8A1 COL9A2 COL9A3 COLEC11 COLEC12 COLQ COMP COPZ2 CORO2A CORO2B CORT COTL1 CPEB1 CPSF4 CPT1C CPXM1 CPXM2 CR1 CRABP2 CRACDL CRACR2A CRISPLD1 CRISPLD2 CROCC CRTAP CRTC1 CRYBG1 CSF3 CSMD1 CSMD2 CST2 CST7 CSTA CTH CTHRC1 CTSF CTSK CTSO CTSS CTSW CTSZ CTTNBP2 CTXN1 CUL7 CUL9 CXCL1 CXCL10 CXCL12 CXCL16 CXCL3 CXCL9 CXCR3 CXCR4 CXCR6 CYB561 CYB561A3 CYB561D1 CYBA CYBB CYBC1 CYBRD1 CYP11A1 CYP1B1 CYP21A2 CYP27A1 CYP2E1 CYP4X1 CYTIP CYTL1 DACT1 DAPK1 DBF4 DBN1 DCLK1 DCLRE1C DCN DCP1B DDAH2 DDB2 DDIT4 DDIT4L DDX11 DDX55 DEDD2 DEF6 DEFB124 DENND11 DENND1C DENND2D DEPDC1 DEPDC7 DEPP1 DEPTOR DGKA DHRS3 DHX34 DHX57 DHX58 DIAPH3 DIO3 DLG2 DLG4 DLG5 DLX5 DMGDH DMTF1 DMXL2 DNA2 DNAH14 DNAH2 DNALI1 DNASE1L3 DNM1 DNMT3B DOC2B DOCK11 DOCK2 DOCK8 DOK2 DOT1L DPEP2 DPM2 DPT DPYD DPYSL3 DRAM1 DRC11 DRD4 DSCAML1 DSE DSEL DTL DTWD1 DTX3L DUOXA1 DUSP18 DUSP4 DYNLT2 DZIP3 E2F7 EAF1 EBF4 EBPL ECEL1 ECM1 ECM2 EDA2R EDC3 EDIL3 EDN1 EEF1AKMT3 EFCAB11 EFCAB6 EFEMP1 EFEMP2 EFHB EFHC1 EFNA3 EFNB3 EFS EHMT2 EID2B EIF1AY ELAC1 ELAPOR2 ELF4 ELK3 ELN ELOVL4 ELP2 EMILIN1 EMILIN3 EML3 EML4 EMP3 ENDOV ENKD1 ENTPD7 ENTR1 EPB41L2 EPB41L3 EPHA3 EPHB1 EPHB2 EPHB3 EPOP EPS8L2 EPSTI1 EPYC ERF ERICH5 ERMAP ERN1 ERV3-1 ESCO2 ESPL1 ESPNL ESR1 ESS2 ETNK1 ETNK2 ETV7 EVA1A EVA1B EVC2 EVI2A EVI2B EVL EYA2 F2RL2 FAAP100 FAAP24 FAF2 FAIM2 FAM110A FAM111A FAM114A1 FAM131B FAM149A FAM171A1 FAM171A2 FAM171B FAM184A FAM20A FAM20C FAM227A FAM228B FAM24B FAM43A FAM76B FAM86B1 FAM89A FAM90A1 FAM91A1 FAP FARP1 FAS FBF1 FBLN1 FBLN2 FBLN5 FBLN7 FBN1 FBXL14 FBXO16 FBXO17 FBXO41 FBXO44 FCER1A FCER1G FCER2 FCGR1A FCGR2A FCGR3A FCGRT FCHO1 FCHSD1 FCRL5 FES FGD1 FGD2 FGF13 FGF7 FGFR3 FGR FHDC1 FIGNL2 FJX1 FKBP10 FKBP11 FKBP7 FLRT2 FMN1 FMNL2 FMNL3 FMO1 FMO3 FMO5 FMOD FN1 FNBP1 FNDC1 FOLH1 FOLR2 FOS FOSL2 FOXC1 FOXL1 FOXO3B FOXO6 FOXP1 FOXP2 FOXRED2 FPR3 FREM1 FRMD4B FRMD6 FSCN1 FSCN3 FST FSTL1 FUT4 FUT8 FXYD2 FYB1 FZD2 GADD45B GALNT1 GALNT10 GALNT12 GALNT14 GALNT2 GALNT3 GALNT5 GALR1 GAN GAREM2 GAS1 GAS2L3 GASK1A GBP2 GCH1 GCHFR GCK GCNT4 GDAP1 GDF10 GDNF GDPD5 GEMIN2 GEN1 GFPT2 GFRA1 GFRA2 GHDC GINS1 GIPC3 GIT1 GJD3 GLB1L2 GLI2 GLI3 GLIS1 GLIS2 GLIS3 GLMP GLT8D2 GMDS GMEB2 GNA14 GNGT2 GNLY GNMT GNRH1 GOLGA6L4 GOLGA8A GOLGA8O GOLM1 GPBAR1 GPC2 GPC6 GPCPD1 GPER1 GPIHBP1 GPR132 GPR137C GPR150 GPR161 GPR162 GPR176 GPR183 GPR55 GPR65 GPRASP1 GPRC5A GPX7 GPX8 GRAMD1C GRAP GRAP2 GREB1 GRIA3 GRIN2D GRK3 GRPEL2 GSAP GSC GSDMB GSTM5 GSTO2 GSTZ1 GUCA1B GXYLT2 GYG2 GZMA GZMH GZMK GZMM H2AC11 H2AC8 H4C11 HAAO HACD3 HACD4 HAPLN1 HAPLN3 HAS1 HAS3 HAUS5 HDAC10 HDC HDX HECTD2 HENMT1 HEPH HES7 HEXD HGF HHIPL1 HIC1 HIC2 HILPDA HIVEP1 HLA-DMA HLA-DMB HLA-DOA HLA-DPA1 HLA-DPB1 HLA-DQA1 HLA-DQB1 HLA-DRA HMCN1 HMOX1 HNMT HNRNPA1L2 HOMER3 HOXA4 HPD HPGDS HPS4 HPSE HR HRH1 HS3ST2 HSBP1L1 HTR2B HTR7 HTRA1 HTRA4 HUNK HYAL3 HYDIN ICAM1 ICOSLG ID2 ID3 ID4 IDUA IER5L IFI16 IFI30 IFI44L IFITM10 IFT140 IFT20 IFT52 IGBP1 IGDCC4 IGF1 IGFLR1 IGSF1 IGSF10 IGSF6 IKZF1 IKZF3 IL10 IL10RA IL10RB IL15 IL15RA IL18 IL18R1 IL1B IL1R1 IL20RA IL20RB IL2RB IL2RG IL34 IL36R IL4I1 IL4R IL6 IL7R IMPDH2 INAFM1 INCENP INHBA INPP5D INSC INSYN2B INVS IQGAP1 IQSEC3 IRAK3 IRF5 IRF8 ISLR ITGA10 ITGA11 ITGA4 ITGB2 ITGB3 ITGBL1 ITK ITM2C ITPKA IZUMO4 JAK2 JAK3 JDP2 KAT14 KATNAL2 KCNAB3 KCND2 KCNE3 KCNE4 KCNE5 KCNJ14 KCNMA1 KCNS1 KCNT2 KCP KDELR3 KDM2B KDM4C KDM5A KDM5B KHDC1 KIAA0408 KIAA0825 KIAA0930 KIAA1217 KIAA1328 KIAA1586 KIAA1755 KIF20A KIF26B KIF2C KIF4A KIRREL1 KIT KLHL17 KLHL33 KLLN KLRB1 KLRD1 KLRG1 KLRK1 KMO KMT2B KNOP1 KRABD2 KRT222 KRT7 KSR1 LAIR1 LAMA4 LAMC3 LAMP5 LAPTM5 LASP1 LASP1NB LAT LCA5 LCK LDB1 LDLRAD3 LDOC1 LEF1 LEFTY2 LETMD1 LGI2 LGR5 LGR6 LHX2 LHX6 LHX9 LIG1 LILRB3 LILRB4 LILRB5 LIMA1 LIMD2 LINGO1 LIPA LITAF LMO3 LMTK3 LMX1B LOX LPAR1 LPAR2 LPAR4 LPCAT1 LPXN LRCOL1 LRFN5 LRIG3 LRP4 LRRC25 LRRC27 LRRC3 LRRC46 LRRC4B LRRC4C LRRC56 LRRC8D LRRC8E LRRK1 LRRN2 LRRN4CL LSAMP LTB LTB4R LTBP2 LTBP3 LUC7L LUM LXN LY6E LY6H LYPD3 LYSMD2 LYZ MAF MAFB MAGEL2 MAGIX MAN2A1 MAN2B1 MAN2B2 MANBA MAP3K1 MAP3K12 MAP3K8 MAP4K1 MAP4K4 MAPK10 MAPK13 MAPK7 MAPK8IP1 MARCKS MARCKSL1 MAT1A MATN3 MB21D2 MBNL3 MC1R MCOLN1 MCUB MDFI MDH1B MDK MEAK7 MEDAG MEFV MEGF6 MEIS3 MELK MESP2 MEST MEX3A MFAP2 MFAP4 MFAP5 MFSD2A MIA MICB MID1 MID2 MINDY4 MLKL MLLT1 MMP14 MMP16 MMP17 MMP19 MMP2 MMP23B MN1 MND1 MOCOS MORC4 MORN3 MOSPD2 MOXD1 MR1 MRC2 MREG MRO MS4A1 MS4A4A MS4A4E MS4A6A MSR1 MSX2 MT1A MTCP1 MTHFD1L MTHFSD MTMR11 MTMR12 MTSS2 MUC1 MUSK MXRA5 MXRA8 MYC MYH10 MYH3 MYL5 MYMX MYO10 MYO1E MYO1G MYO1H MYRF MZB1 N4BP2 NAALAD2 NAALADL1 NAALADL2 NAB2 NABP1 NAP1L5 NAT14 NBL1 NBPF1 NBPF11 NBPF12 NBPF14 NBPF15 NBPF3 NCAM2 NCAPG NCAPH NCKAP1L NCOR2 NDC80 NEB NEFH NEIL3 NEK5 NEK6 NEK8 NET1 NETO2 NEURL2 NFAM1 NFATC2 NFATC4 NFE2L3 NFIL3 NFKBID NFKBIZ NFRKB NFYA NFYB NGFR NHLRC4 NHSL2 NICOL1 NID1 NID2 NINJ2 NKAPD1 NKD2 NKG7 NLGN2 NLGN4X NLRC3 NLRC5 NLRP1 NLRP12 NMRAL1 NNMT NOD2 NOL4L NOMO3 NOS2 NOTCH2 NPAS1 NPB NPIPA3 NPIPA5 NPIPB4 NPIPB5 NPL NPTX2 NPW NR1H3 NR4A2 NR5A2 NRK NRP2 NSG1 NSG2 NSMF NTAN1 NUP155 NUPR1 NXN NXT1 NXT2 NYNRIN OAS1 OASL OCLN ODAD3 OGA OGN OIP5 OLFML1 OLFML2B OLFML3 OMD OMG OPCML OPN3 ORAI2 ORC5 OSBPL10 OSCAR OSMR OSR1 OSR2 OTOA OXER1 OXT P2RX7 P2RY11 P2RY13 P2RY8 P3H1 P3H3 P3H4 P4HA3 PAAF1 PABPC1L PABPC3 PABPC4L PAFAH1B3 PAK3 PALD1 PALM PAN3 PAPLN PAPSS2 PAQR7 PARD6G PARP10 PARP15 PARP4 PARP8 PARPBP PASK PBLD PBX4 PC PCBP3 PCDH18 PCDHB10 PCDHB2 PCED1A PCED1B PCGF1 PCGF3 PCNX2 PCOLCE PCSK5 PDE6G PDGFD PDGFRA PDGFRL PDIA5 PDLIM2 PDLIM4 PELI2 PELI3 PENK PEX6 PFKFB3 PGGHG PGLYRP1 PGM3 PGRMC1 PGS1 PHETA2 PHEX PHF13 PHGDH PI15 PIEZO1 PIEZO2 PIF1 PIK3AP1 PIK3CG PIK3IP1 PIM1 PIM2 PINLYP PKD2L1 PKNOX2 PKP1 PLA2G2C PLA2G7 PLA2R1 PLAAT4 PLAAT5 PLAGL1 PLAU PLAUR PLB1 PLCB2 PLD3 PLEK PLEKHG2 PLEKHG4 PLEKHH2 PLIN3 PLK1 PLOD2 PLPPR2 PLPPR4 PLSCR1 PLSCR4 PLTP PLXNB2 PLXNC1 PLXND1 PML PNMA2 PNMA3 PNMA6A PNMA8B POC1A PODN PODNL1 POFUT2 POFUT3 POGLUT2 POLE2 POLR1E POLR3D PON3 POP1 POSTN POU2F2 POU6F1 PPIB PPIL6 PPM1E PPP1R18 PPP1R1B PRAM1 PRAME PRDM10 PRDM6 PRDM8 PRELID2 PRELID3A PRG2 PRICKLE2 PRKAR1B PRKD2 PRKD3 PRND PROCA1 PROM1 PROM2 PROSER2 PROSER3 PRPS2 PRR11 PRR19 PRR22 PRR29 PRR3 PRR5 PRR5L PRRG2 PRRT3 PRRX2 PRSS23 PRSS27 PRSS35 PRSS36 PRSS53 PRTG PSD PSD4 PSEN1 PSMB9 PSRC1 PTAFR PTBP3 PTGDR PTGER1 PTGER4 PTGES PTGFR PTGIS PTGS1 PTK7 PTN PTPN13 PTPN2 PTPN22 PTPN6 PTPN7 PTPRC PTPRD PTPRH PTPRN PTPRO PTX3 PURG PXDN PYCARD PYCR1 PYGL PYHIN1 QPRT QRICH2 RAB11FIP1 RAB13 RAB27B RAB31 RAB34 RAB36 RAB38 RAB42 RAB7B RABL2A RAC3 RAD18 RAD51D RAD54B RAP2B RAPGEF3 RARA RARRES1 RARRES2 RASA3 RASA4 RASAL3 RASGRP1 RASL11B RBBP5 RBM47 RBM5 RBP1 RBP5 RCC1 RCN1 RCN3 REC8 RELB RENBP RET REXO4 RFLNA RFX3 RFX8 RGL1 RGS1 RGS10 RGS14 RGS2 RGS22 RGS4 RHBDF1 RHBDL1 RHNO1 RHOH RHOU RHPN1 RIN1 RMI2 RNASE4 RNASEH2A RNASET2 RNF112 RNF122 RNF145 RNF212 RNF217 RNF24 RNFT2 ROBO1 ROBO3 ROM1 ROR2 RPGRIP1L RRBP1 RSPH9 RSRP1 RTKN2 RTL5 RTN4RL2 RTP4 RUMY1 RUNDC3A RUNX1 RUNX2 RUNX3 RYR3 S100A3 S100B S1PR2 SAA2 SAMD11 SAMHD1 SAPCD1 SAPCD2 SARDH SASH3 SAXO2 SAXO4 SBK1 SBNO2 SCAMP4 SCAMP5 SCAND3 SCARA3 SCARB1 SCARF2 SCD SCD5 SCG2 SCG5 SCIMP SCN11A SCNN1A SCNN1D SCRG1 SCT SDC3 SDS SDSL SEC14L5 SEC16B SEC24D SECTM1 SELE SELENBP1 SELENOM SELENOP SELPLG SEMA4G SEMA6B SEPTIN1 SEPTIN11 SEPTIN8 SEPTIN9 SERPINE2 SERPINF1 SERPINF2 SERPING1 SERPINH1 SERTAD4 SESN3 SETBP1 SETDB1 SEZ6L2 SF3A2 SFRP2 SFRP4 SFTA2 SH2D2A SH2D3A SH2D4A SH3BGRL SH3BP2 SH3BP5 SH3D19 SH3PXD2A SH3TC1 SH3TC2 SHF SHFL SHISA2 SHISA3 SHISA5 SHISAL1 SHLD1 SHOX2 SHROOM1 SHTN1 SIDT1 SIDT2 SIGLEC1 SIGLEC9 SIMC1 SIRAL2 SIT1 SIX4 SKA1 SKAP1 SKI SKIL SLAMF1 SLAMF6 SLAMF7 SLAMF8 SLC10A5 SLC12A8 SLC13A3 SLC15A3 SLC16A3 SLC16A4 SLC16A8 SLC17A9 SLC18A2 SLC18B1 SLC19A3 SLC1A5 SLC24A1 SLC24A4 SLC25A22 SLC25A25 SLC25A41 SLC25A43 SLC26A11 SLC26A7 SLC29A3 SLC2A10 SLC2A5 SLC2A6 SLC2A9 SLC35A5 SLC35E2B SLC35G1 SLC37A3 SLC38A6 SLC39A10 SLC40A1 SLC41A2 SLC43A1 SLC46A1 SLC4A11 SLC66A3 SLC6A12 SLC6A16 SLC7A7 SLC9C1 SLCO2B1 SLFN12 SLFN12L SLFN13 SLFN5 SLIT2 SLIT3 SLITRK4 SMAD1 SMAD9 SMG6 SMIM10L2A SMIM10L2B SMN2 SMO SMOC2 SMYD3 SNAI1 SNAI2 SNCAIP SNED1 SNORC SNTB2 SNX31 SNX33 SOCS3 SORBS3 SORCS2 SOX10 SOX4 SOX5 SOX8 SP140L SPACDR SPAG1 SPARC SPATA18 SPATA6 SPATA9 SPATS2 SPI1 SPIRE2 SPN SPNS3 SPOCK1 SPON1 SPON2 SPRN SPSB1 SRC SRGAP1 SRGAP2 SRGAP3 SRPX2 SRRM3 SRSF12 SRSF6 SSBP4 SSC5D ST3GAL5 ST6GAL2 ST6GALNAC6 ST8SIA1 STAB1 STAMBPL1 STAP2 STARD5 STAT2 STAT4 STEAP1 STEAP4 STK17B STK32B STK32C STK36 STK38 STON1 STXBP5 STYXL1 SUCNR1 SUGCT SULF1 SULF2 SULT1A1 SULT1A2 SULT1A3 SULT1A4 SULT1C4 SUMF1 SUSD1 SUSD2 SUSD3 SV2A SV2B SVEP1 SYCE1L SYCP2 SYNE4 SYNGAP1 SYNGR3 SYNRG SYTL1 SYTL2 SYTL3 SYTL4 TACSTD2 TAF1 TAF4B TAF5 TAFA5 TAGAP TAL1 TANC2 TANGO6 TBC1D10A TBC1D10C TBC1D12 TBC1D8 TBKBP1 TBX15 TBX18 TBX19 TBX21 TC2N TCEAL7 TCF23 TCF3 TCF7 TCF7L2 TCFL5 TCP11L2 TCTN2 TDO2 TDRP TEKT4 TEN1 TENM1 TENM4 TESMIN TEX22 TEX9 TFEC TGIF1 THAP8 THBS2 THBS3 THEMIS2 THPO THY1 TIAM1 TIGD6 TIGIT TIMELESS TIMP2 TIPE2 TLE1 TLE3 TLE4 TLL1 TLNRD1 TLR4 TLR5 TLR7 TLR8 TMC6 TMC8 TMCO4 TMED3 TMED8 TMEM102 TMEM108 TMEM119 TMEM121 TMEM132A TMEM178A TMEM191C TMEM198 TMEM200A TMEM216 TMEM225B TMEM229B TMEM233 TMEM238 TMEM240 TMEM255A TMEM260 TMEM268 TMEM37 TMEM44 TMEM45A TMEM51 TMEM59L TMEM74 TMEM81 TMEM87B TMEM91 TMEM98 TMT1A TMTC2 TMTC4 TNFAIP2 TNFAIP8 TNFRSF10B TNFRSF10D TNFRSF14 TNFRSF18 TNFRSF1B TNFRSF25 TNFRSF4 TNFSF15 TNNC2 TNRC18 TNS3 TONSL TOP1MT TOP6BL TP53 TP53INP1 TPBG TPK1 TPRG1 TPST1 TRAF1 TRAF3IP2 TRAF3IP3 TRAF4 TRAF5 TRAM1L1 TRAM2 TRANK1 TRIAP1 TRIM14 TRIM22 TRIM34 TRIM38 TRIM39 TRIM4 TRIM46 TRIM5 TRIM59 TRIM61 TRIM66 TRIM73 TRIP10 TRMO TRMT44 TRO TRPC3 TRPC4 TRPC6 TRPM6 TRPS1 TSHZ3 TSKU TSNAXIP1 TSPAN10 TSPAN11 TSPAN4 TSPAN5 TSPAN6 TTC3 TTC39B TTC7A TTLL3 TTYH3 TUBB3 TWIST1 TXLNA TYMP TYRO3 TYROBP TYW2 UBE2L6 UBE2Q2 UBTD2 UBXN10 UCP2 UFSP1 UGCG UGDH ULK4 UNC119B UNC5A UNC79 UNC93B1 USP42 UTP14A UVRAG VAMP8 VANGL2 VASH2 VASN VAV2 VAV3 VAX2 VCAM1 VCAN VDR VENTX VGLL3 VILL VKORC1 VMAC VMO1 VMP1 VNN1 VPS13B VPS37D VSIG10L VSIG2 VWA5A VWCE WASF1 WBP1L WBP2NL WDR19 WDR46 WDR54 WDR81 WDR86 WDR90 WDR97 WFDC1 WFDC3 WHRN WIPF1 WNT2B WRN WSB1 WSCD1 WT1 XG XPNPEP2 XXYLT1 XYLB XYLT1 YIPF2 YJEFN3 YPEL3 ZAP70 ZBTB39 ZBTB48 ZBTB8A ZBTB9 ZC3H12B ZC3H12D ZCCHC7 ZCCHC9 ZFHX4 ZFP2 ZFP30 ZFP37 ZFP41 ZFP62 ZFP82 ZFP90 ZMAT3 ZMYND15 ZNF10 ZNF112 ZNF117 ZNF133 ZNF20 ZNF205 ZNF212 ZNF217 ZNF225 ZNF235 ZNF257 ZNF273 ZNF300 ZNF324B ZNF334 ZNF337 ZNF341 ZNF343 ZNF345 ZNF346 ZNF365 ZNF385D ZNF391 ZNF396 ZNF41 ZNF410 ZNF426 ZNF436 ZNF442 ZNF445 ZNF449 ZNF487 ZNF490 ZNF497 ZNF503 ZNF516 ZNF519 ZNF521 ZNF552 ZNF564 ZNF57 ZNF581 ZNF587B ZNF596 ZNF597 ZNF620 ZNF627 ZNF646 ZNF660 ZNF674 ZNF675 ZNF69 ZNF699 ZNF70 ZNF703 ZNF707 ZNF710 ZNF711 ZNF718 ZNF726 ZNF749 ZNF75D ZNF783 ZNF786 ZNF814 ZNF829 ZNF83 ZNF836 ZNF843 ZNF85 ZNF850 ZNF862 ZNF883 ZNF888 ZNG1F ZSCAN25 ZSCAN32
Column: 41467_2025_62593_MOESM4_ESM.xlsx-DEGs_in_fibrosis_region-IZ1_fib

Genes (602): ABHD1 ACADL ACAN ACTG2 ACTL10 ADAMTSL1 ADAT1 ADAT2 ADAT3 AGAP5 AGBL3 AKR1E2 ALG14 ALOX15B ANKDD1A ANKEF1 ANKS6 AOX1 AP3B2 APBA1 AQP5 ARHGAP30 ARHGAP39 ARHGAP9 ARHGEF19 ASB4 ASGR1 ASIC1 ASPHD1 ATP8B3 ATP8B4 AUNIP AURKB B9D1 BASP1 BATF BDKRB1 BDKRB2 BEX5 BMPER BNC1 BNIPL BRCA2 C12orf75 C16orf89 C1QTNF9B C2orf92 C6orf132 CA1 CA12 CA3 CALHM6 CAMK2N2 CAPN11 CAPS CARD11 CBLN1 CBX8 CCDC125 CCDC138 CCDC14 CCDC163 CCDC3 CCDC74B CCDC78 CCL13 CCL19 CCL21 CCL28 CCNE2 CCR2 CD180 CD2 CD200 CD200R1 CD209 CD300E CD48 CD79A CD80 CDCA3 CDK20 CDK3 CDK5R1 CDKN3 CEACAM3 CEACAM4 CEMIP CENPE CENPF CEP128 CEP72 CERS1 CFAP119 CFAP20DC CFAP69 CFB CFH CGAS CGREF1 CHEK1 CHI3L1 CHRDL1 CIT CKAP2 CLDN11 CLEC4D CLEC4G CLEC7A CLECL1 CLIC3 CLSTN3 CMA1 CNIH2 CNKSR2 COL24A1 COL25A1 COL28A1 COL4A3 COL4A4 COL8A2 COMP CPA3 CPXM1 CR1 CRISPLD1 CRYBB1 CSF3 CSTA CTSV CTSW CTTNBP2 CX3CR1 CXCL1 CXCL11 CXCL14 CXCL8 CYB5R2 CYP19A1 DCLK3 DCUN1D3 DDX43 DEPDC7 DHH DKK2 DLEU7 DLGAP3 DMGDH DNAH1 DNASE1L3 DNHD1 DOCK8 DOK3 DPF1 DRAM1 DTNB DYNLRB2 E2F8 EFHB EFHC1 EGFL8 ELOVL7 ENPP6 EPHA5 EPS8L2 EPSTI1 ERBB3 ERCC6L ERN1 EVA1A EVC FAIM2 FAM107B FAM171A2 FAM76B FANCM FATE1 FBXO2 FBXO36 FCGBP FEN1 FFAR2 FGD2 FGFR3 FGFR4 FHL5 FLACC1 FMO1 FMOD FOXF2 FOXO6 FPR2 FRAS1 GABRR2 GAP43 GAS1 GASK1A GCK GDAP1 GDPD3 GFRA1 GFRA2 GINS1 GIPR GLB1L GLI1 GLIS3 GNA14 GNMT GOLGA8N GPC3 GPR174 GPR35 GPR65 GRIK3 GRIN2C GZMM H3-7 H3C4 H4C11 HAS1 HAS2 HBG1 HDAC10 HIC2 HJURP HLA-DRB5 HMGN5 HP HPGDS HRH1 HTR2A HTR2B HTT HUNK ICAM5 IER5L IGDCC4 IGSF10 IGSF21 IKZF4 IL10 IL10RA IL12RB1 IL17RE IL1B IL21R INHBA IQCE IRAG1 IRAK4 IRF5 IRF8 ITGA8 ITGB7 ITGB8 ITIH3 ITIH4 JRK KATNAL2 KCNA5 KCND1 KCNF1 KCNG1 KCNJ14 KCNJ15 KCNJ5 KCNK15 KCNMA1 KCNMB1 KCNQ3 KCNQ4 KCNT2 KDM4D KIF18A KIF20B KLHL29 KRT17 LAG3 LANCL3 LDLRAD3 LEFTY2 LEP LGALS12 LGR6 LHX2 LIF LILRA5 LILRA6 LILRB3 LMO3 LMOD1 LMTK1 LMX1B LRRC10B M1AP MAEL MAGEL2 MBLAC1 MCM9 MDFI MEAK7 MEX3A MFAP2 MFAP4 MIA MLXIPL MMP16 MMP17 MMP7 MMRN1 MRAP2 MSH5 MSI1 MSX2 MT1A MT1F MT1M MTBP MUSK MYCBP2 MYH11 MYLK4 MYO18A MYO7A MYOZ1 NAALAD2 NABP1 NALCN NEIL3 NEURL2 NFAM1 NFATC2 NFKBID NHLRC1 NIM1K NKD1 NKD2 NLGN2 NLGN4X NLRC4 NLRP2 NOTCH2NLC NOVA1 NPB NPL NPM3 NR2F1 NR4A2 NRG1 NT5E NTNG2 NUDT15 OSM OSR1 OSR2 PABPC4L PAK3 PAPLN PARP15 PARS2 PATL2 PCDHGC3 PCED1B PCNX2 PCSK1 PCSK1N PDCD1 PDE6B PDLIM4 PDZD4 PEG10 PGBD2 PHLDA2 PHOSPHO2 PHYHIP PI4K2B PIGB PIK3CG PIMREG PLA2G2A PLAT PLCB2 PLEK PLEKHH2 PLPPR4 PLS1 PMAIP1 PMFBP1 PMM2 PMP2 PNMA2 PNPO POFUT3 POLR2J2 POLR3G POU2AF1 PPM1E PPP1R26 PRDM6 PRG4 PRKCB PROK1 PRPH2 PRRG4 PRSS21 PSD PSTPIP2 PTCRA PTGFR PTPRO PTPRT PTX3 PUS7 PYHIN1 QTGAL RAB27A RAB37 RAB38 RAD51B RARRES1 RASGRP1 RASGRP4 RASL10A RBP4 RCC1 RELL2 RELN RERGL RET RHBDL3 RHNO1 RIN3 RIOX2 RIPPLY2 RNASE2 RNFT2 ROM1 ROR2 RSPH9 RSPO3 RUNDC1 S100B S1PR4 SAAL1 SACK1H SAMD11 SAPCD1 SASH3 SBSPON SCAMP5 SCAND3 SCD SCG2 SCG5 SCGN SCIMP SDS SEC14L2 SEC16B SELP SEMA3A SEMA4A SEMA7A SERPINA5 SERPINB2 SERPINF2 SFXN2 SGO1 SH2D4A SH3BP1 SH3TC1 SHC3 SIDT1 SIGLEC1 SIGLEC15 SIGLEC7 SIRPB1 SKA3 SLAMF8 SLAMF9 SLC16A11 SLC16A9 SLC18B1 SLC22A16 SLC24A3 SLC29A4 SLC2A10 SLC2A9 SLC35H1 SLC38A5 SLC4A1 SLC4A11 SLC9A9 SLIT3 SLITRK4 SMAD9 SMN2 SMOC1 SMOX SNED1 SOAT1 SOCS1 SOWAHD SOX8 SPATA1 SPIN4 SPMIP8 SPOCK1 SSUH2 STEAP1 STK32B SUSD3 SUSD5 SUV39H2 SV2A SYT1 SYT12 SYT17 TACR2 TBX15 TBX18 TDRD1 TET1 TFAP2A TICRR TLR6 TLR7 TMEM128 TMEM170B TMEM268 TMEM45A TMEM79 TMEM81 TMPPE TNFRSF10C TNIP3 TNK1 TNNI2 TOX TP53RK TPBGL TPRG1 TPSAB1 TRAF1 TRERF1 TRIM14 TRIM25 TRIM50 TRIM62 TRIM9 TROAP TRPM2 TRPS1 TSEN54 TSPAN10 TTYH3 TVP23B U2AF2 UBXN10 UCP2 UTP15 VAMP1 VASN VGLL3 VNN1 VWA5A VXN WARS2 WDR19 WFDC1 WFDC2 WHRN WNK3 XKR9 XPNPEP2 XYLB ZBTB39 ZC3H12B ZC3H12D ZFP92 ZFYVE26 ZKSCAN4 ZKSCAN7 ZMYND12 ZNF215 ZNF239 ZNF280C ZNF284 ZNF331 ZNF337 ZNF467 ZNF492 ZNF551 ZNF557 ZNF571 ZNF665 ZNF711 ZNF726 ZNF750 ZNF773 ZSWIM3
Column: 41467_2025_62593_MOESM4_ESM.xlsx-DEGs_in_fibrosis_region-IZ2_fib

Paper: PMC12325965 (part 2 of 7)
